Gene lists read by software from the paper's tables and supplementary files (Rummagene). Names were converted to human gene symbols, whatever the organism studied; row order is not kept.

Genes (2303): AAAS, AAMP, AATF, ABCB10, ABCB8, ABCF2, ABCF3, ABHD11, ABITRAM, ABT1, ACACA, ACAT2, ACBD3, ACBD5, ACBD6, ACOT13, ACOT7, ACOT8, ACP1, ACP6, ACTL6A, ACTR3, ACTR3B, ACTR5, ACTR8, ACYP1, ADAM10, ADAT1, ADAT2, ADIPOR1, ADK, ADNP, ADNP2, ADORA2B, AEN, AFG2B, AGFG1, AGK, AGMAT, AGO2, AGPAT5, AGPS, AGTRAP, AHCTF1, AHCY, AHSA1, AIFM1, AIMP1, AIRIM, AK2, ALDH5A1, ALDOA, ALG14, ALG2, ALG3, ALG5, ALG6, ALG8, ALKBH1, ALKBH2, AMD1, AMMECR1, ANAPC1, ANAPC11, ANAPC5, ANAPC7, ANKRD16, ANKRD39, ANLN, ANP32A, ANP32B, ANP32E, AP1AR, AP1S1, AP2B1, AP2S1, APEH, APEX1, APEX2, APH1A, APMAP, APOO, APOOL, APRT, APTX, AQP11, AQR, ARCN1, ARF1, ARF3, ARFGEF1, ARFGEF2, ARHGAP12, ARHGAP19, ARHGEF19, ARL5B, ARMC6, ARPC3, ARPC5, ARPC5L, ASB6, ASB7, ASCC3, ASF1B, ASPM, ASPSCR1, ATAD2, ATAD3A, ATE1, ATF1, ATG3, ATG4B, ATIC, ATP11A, ATP13A2, ATP2C1, ATP5F1B, ATP5MC3, ATP5MF, ATP5MJ, ATP5PB, ATP6V0B, ATP6V1A, ATP6V1C1, ATPAF2, ATPSCKMT, ATR, AUNIP, AUP1, AURKA, AURKB, AVL9, AZIN1, B3GNT2, B4GALT5, BAMBI, BANF1, BARD1, BAX, BAZ1A, BCAP31, BCAT2, BCCIP, BCL2L1, BCL2L12, BCL7A, BCS1L, BEND3, BID, BIK, BIRC5, BLM, BLOC1S2, BLTP2, BLTP3A, BNIP1, BOLA3, BORA, BORCS5, BRCA1, BRCA2, BRCC3, BRIP1, BRIX1, BRMS1, BROX, BRWD3, BUB1, BUB3, BUD13, BUD23, BYSL, BZW1, BZW2, C12orf43, C17orf58, C18orf54, C1GALT1C1, C1QBP, C1orf159, C1orf35, C1orf53, C1orf74, C2CD4A, C3orf38, C4orf46, C5orf22, C8orf33, C8orf76, C9orf40, CABLES2, CACUL1, CACYBP, CAD, CAMKMT, CAND1, CAPRIN1, CARHSP1, CARS2, CASK, CASP2, CASP8, CBFB, CBLL1, CBX2, CBX3, CBX4, CBX8, CCDC117, CCDC134, CCDC138, CCDC142, CCDC150, CCDC167, CCDC22, CCDC34, CCDC43, CCDC47, CCDC51, CCDC59, CCDC77, CCL20, CCNA2, CCNB1, CCNB2, CCNC, CCNE1, CCNE2, CCNK, CCNQ, CCSAP, CCT2, CCT3, CCT4, CCT5, CCT6A, CCT7, CCT8, CD46, CDC20, CDC23, CDC25A, CDC25B, CDC25C, CDC45, CDC5L, CDC6, CDC7, CDC73, CDCA2, CDCA3, CDCA4, CDCA5, CDCA7, CDCA8, CDH3, CDK1, CDK12, CDK16, CDK2, CDK2AP2, CDK4, CDK5, CDK5RAP1, CDK7, CDKAL1, CDKN3, CDT1, CEBPG, CEBPZ, CENPA, CENPE, CENPF, CENPH, CENPI, CENPK, CENPL, CENPM, CENPO, CENPQ, CENPX, CEP131, CEP152, CEP192, CEP20, CEP250, CEP55, CEP57L1, CEP72, CEP83, CEP85, CEPT1, CERS2, CFAP20, CFAP298, CGAS, CHAF1A, CHAF1B, CHAMP1, CHCHD1, CHCHD3, CHCHD4, CHCHD7, CHD7, CHDH, CHEK1, CHEK2, CHML, CHMP2B, CHORDC1, CHRAC1, CHTF18, CHTF8, CHTOP, CHUK, CIAO2A, CIAO2B, CIAPIN1, CIP2A, CKAP2, CKAP5, CLBA1, CLCN5, CLIC1, CLN6, CLNS1A, CLP1, CLPB, CLPP, CLPTM1L, CLPX, CLSPN, CLTA, CLTC, CLUH, CMC1, CMC2, CMTM8, CNIH1, CNIH4, CNOT1, CNOT10, CNOT11, CNOT3, CNOT6, CNOT7, CNOT9, CNPY2, CNPY3, COA1, COA4, COA6, COA7, COASY, COIL, COMMD2, COMMD4, COMMD8, COMMD9, COP1, COPA, COPB1, COPB2, COPE, COPG2, COPS3, COPZ1, COQ2, COQ3, COQ5, COX10, COX5A, COX6C, COX7A2, CPAP, CPNE1, CPSF2, CPSF3, CPSF6, CRIPT, CRLS1, CRNKL1, CS, CSE1L, CSNK1G1, CSNK2A1, CSPP1, CSTB, CSTF1, CSTF2, CSTF3, CTCF, CTH, CTNNB1, CTR9, CTSV, CTU2, CUL2, CUL4A, CWF19L1, CXCL1, CXCL2, CXCL8, CXorf38, CYB5B, CYB5R2, CYB5R4, CYC1, CYFIP1, CYP27B1, DAGLB, DAP3, DARS2, DAXX, DAZAP1, DBF4, DBF4B, DBI, DBNDD1, DCAF1, DCAF12, DCAF13, DCAF15, DCAF17, DCAF7, DCK, DCLRE1A, DCLRE1B, DCPH1, DCUN1D5, DDB1, DDOST, DDRGK1, DDX1, DDX10, DDX11, DDX18, DDX20, DDX21, DDX23, DDX31, DDX39A, DDX41, DDX49, DDX52, DDX54, DDX56, DEDD2, DEK, DENND1A, DEPDC1, DEPDC1B, DERA, DERL1, DERL2, DESI1, DFFB, DHFR, DHODH, DHTKD1, DHX15, DHX33, DHX8, DHX9, DIAPH3, DIP2B, DIS3, DKC1, DLAT, DLD, DLGAP5, DMAC2L, DNA2, DNAAF2, DNAAF5, DNAJA1, DNAJA3, DNAJC11, DNAJC16, DNAJC17, DNAJC3, DNAJC5, DNAJC7, DNMT1, DNMT3B, DNPEP, DNPH1, DNTTIP1, DOHH, DONSON, DOT1L, DPAGT1, DPCD, DPH6, DPM1, DPM2, DPP3, DPY30, DRG1, DROSHA, DSCC1, DSN1, DTD1, DTD2, DTL, DUS1L, DUS3L, DUS4L, DUSP11, DUSP12, DUSP16, DUT, DYNC2I2, DYNLL1, E2F1, E2F5, E2F7, EARS2, EBNA1BP2, ECE2, ECHS1, EDEM2, EED, EEF1B2, EEF1E1, EEF2KMT, EEFSEC, EFL1, EFNA1, EFTUD2, EIF1AD, EIF1AX, EIF2AK1, EIF2B2, EIF2S1, EIF2S3, EIF3B, EIF3D, EIF3H, EIF3I, EIF3J, EIF3M, EIF4A3, EIF4E, EIF4E2, EIF4EBP1, EIF4G1, EIF5A, EIF6, EIPR1, ELAC2, ELAVL1, ELK1, ELOC, ELP4, EMC1, EMC10, EMC7, EMC8, EMG1, EML4, ENO1, ENOPH1, ENOSF1, ENOX2, ENSA, ENTR1, ENTREP3, EPB41, ERAL1, ERCC3, ERCC6, ERCC6L, ERGIC3, ERH, ERI1, ERI2, ERI3, ERLIN1, ERMP1, ERP29, ESCO1, ESCO2, ESF1, ESM1, ESPL1, ETFA, EXO1, EXOC6, EXOSC1, EXOSC10, EXOSC2, EXOSC4, EXOSC9, EYA3, EZH2, F12, FAAP24, FADD, FAF1, FAF2, FAIM, FAM110A, FAM111B, FAM117B, FAM199X, FAM81A, FAM91A1, FANCA, FANCB, FANCC, FANCE, FANCG, FANCI, FANCM, FAR2, FARSA, FASTKD1, FASTKD2, FASTKD3, FASTKD4, FBL, FBXO22, FBXO28, FBXO46, FBXO5, FDX1, FDXR, FERMT1, FGFR4, FH, FIBP, FIGNL1, FIRRM, FKBP3, FKBPL, FLAD1, FLVCR1, FN3KRP, FOXD2, FOXK2, FOXM1, FOXN2, FOXRED1, FPGS, FRMD5, FSAF1, FTSJ1, FTSJ3, FUBP1, FUCA2, FUOM, G2E3, G3BP1, G6PC3, G6PD, GABPB1, GAD1, GADD45GIP1, GALK1, GANAB, GAPDH, GAR1, GART, GAS2L3, GATB, GATC, GCC1, GCFC2, GCH1, GCLM, GCSH, GDAP2, GDI2, GEMIN2, GEMIN4, GEMIN5, GEMIN6, GET3, GET4, GFM1, GFM2, GGH, GHITM, GID8, GINS1, GINS2, GINS3, GIPC1, GJB2, GLA, GLB1, GLMN, GLO1, GLOD4, GLRX2, GLRX3, GLRX5, GLS2, GMCL1, GMFB, GMNN, GNAI3, GNB1L, GNL2, GNL3, GNPDA1, GOLT1B, GORASP2, GOT1, GOT2, GPATCH4, GPD2, GPHN, GPN1, GPN3, GPR107, GPR180, GPR19, GPSM2, GRB7, GRHL1, GRHL2, GRHL3, GRPEL1, GRSF1, GRWD1, GSK3B, GSS, GSTCD, GSTO1, GSTO2, GSTP1, GTF2B, GTF2E1, GTF2E2, GTF2F2, GTF2H3, GTF2IRD1, GTF3C2, GTF3C3, GTF3C4, GTF3C5, GTPBP2, GTPBP3, GTPBP4, HACD3, HACL1, HARBI1, HAT1, HAUS6, HAUS8, HDAC1, HDAC2, HDAC8, HDGF, HDHD5, HEATR1, HEATR3, HEBP2, HELB, HELLS, HELZ2, HENMT1, HES6, HINFP, HINT1, HJURP, HK2, HLCS, HM13, HMBS, HMCES, HMGA1, HMGB1, HMGB2, HMGB3, HMGCS1, HMGN1, HMGXB4, HMMR, HNRNPA2B1, HNRNPA3, HNRNPC, HNRNPD, HNRNPF, HNRNPK, HNRNPL, HNRNPLL, HNRNPM, HNRNPR, HOMER1, HOXA11, HOXC11, HPDL, HPRT1, HPS3, HPSE, HRAS, HSD17B10, HSF2BP, HSP90AA1, HSP90AB1, HSP90B1, HSPA14, HSPA4, HSPA8, HSPA9, HSPBP1, HSPD1, HSPH1, HTATSF1, HUS1, HYOU1, IARS2, IBTK, ICMT, IDE, IDH3B, IDI1, IER3IP1, IFRD2, IFT56, IGF2BP2, IGF2BP3, IGSF8, IL17RB, ILDR1, ILF2, IMMT, IMP3, IMP4, IMPA1, IMPDH2, INCENP, ING2, INTS13, INTS14, INTS2, INTS4, INTS5, INTS7, INVS, IP6K2, IPMK, IPO5, IPO9, IPPK, IQCB1, IRAK1, IRAK2, ISCA2, ISG20L2, ISOC2, ITCH, ITGB3BP, ITPA, JADE3, JPH1, JPT2, JRKL, KANSL2, KAT14, KATNB1, KCMF1, KCTD5, KDM1B, KDM5C, KEAP1, KHDRBS1, KIAA1958, KIAA2013, KICS2, KIF11, KIF14, KIF15, KIF20A, KIF20B, KIF21A, KIF23, KIF24, KIF3B, KIF4A, KIFC1, KIN, KLHL12, KLHL18, KNL1, KNSTRN, KNTC1, KPNA2, KPNB1, KRT15, LACTB2, LAGE3, LAMTOR1, LAMTOR2, LANCL2, LAPTM4B, LARGE2, LARP1, LARP1B, LARP4, LARP4B, LARS2, LAS1L, LBR, LCLAT1, LCMT2, LCTL, LDAH, LDHA, LIG1, LIG3, LIMK1, LIMK2, LIN54, LIN9, LLPH, LMBR1, LMNB1, LMNB2, LMTK2, LONP1, LPGAT1, LRATD2, LRP8, LRPPRC, LRR1, LRRC42, LRRC45, LRRC8D, LRWD1, LSG1, LSM12, LSM14B, LSM3, LSM4, LSM5, LSM6, LSM7, LSM8, LSR, LTAP1, LTBR, LY6E, LYAR, LYPLA2, LZIC, M6PR, MAD2L1, MAD2L1BP, MAD2L2, MAGEF1, MAGOH, MAIP1, MAK16, MALSU1, MANEAL, MANF, MAP2K1, MAP3K21, MAP3K9, MAPK13, MAPKAPK3, MAPKAPK5, MARCKSL1, MARK2, MARS2, MASTL, MATCAP2, MBOAT7, MCAT, MCCC1, MCCC2, MCM10, MCM2, MCM3, MCM4, MCM5, MCM6, MCM7, MCM9, MCMBP, MCRS1, MCTS1, MCUR1, MDC1, MDH2, MDK, MDN1, MEA1, MECR, MED10, MED14, MED17, MED19, MED20, MED24, MED30, MED4, MED6, MED8, MELK, MELTF, MEN1, MESD, MEST, MET, METAP1, METAP2, METTL1, METTL13, METTL26, METTL2A, METTL2B, METTL3, METTL4, METTL5, METTL6, MFN1, MFSD12, MGME1, MIEF1, MIIP, MIMS1, MINPP1, MIOS, MIPEP, MIS18A, MISO1, MKI67, MKKS, MKS1, MLF2, MLST8, MMACHC, MMADHC, MMP12, MNAT1, MND1, MNX1, MOB1A, MOCOS, MOCS3, MOGS, MORC2, MORC4, MOV10, MPHOSPH10, MPHOSPH6, MPLKIP, MPV17L2, MPZL3, MRE11, MREG, MRGBP, MRM1, MRM3, MRPL11, MRPL13, MRPL14, MRPL15, MRPL16, MRPL17, MRPL18, MRPL2, MRPL21, MRPL22, MRPL23, MRPL24, MRPL27, MRPL3, MRPL32, MRPL35, MRPL36, MRPL37, MRPL39, MRPL42, MRPL45, MRPL47, MRPL48, MRPL49, MRPL50, MRPL51, MRPL52, MRPL58, MRPL9, MRPS10, MRPS11, MRPS15, MRPS18B, MRPS22, MRPS23, MRPS26, MRPS27, MRPS30, MRPS31, MRPS33, MRPS35, MRPS5, MRPS7, MRPS9, MRRF, MRS2, MRTO4, MSH2, MSI2, MSMO1, MSX2, MTA2, MTA3, MTBP, MTCH2, MTDH, MTERF3, MTFMT, MTFR1, MTFR2, MTG2, MTHFD1L, MTHFD2L, MTIF2, MTMR4, MTPAP, MTX2, MVD, MYB, MYBBP1A, MYBL2, MYC, MYDGF, MYG1, MYL12B, MYO19, MYO1E, MZT1, NAA15, NAA20, NAA25, NAA30, NAA35, NAA40, NABP2, NAE1, NAF1, NANP, NARS2, NASP, NAT10, NAXE, NBN, NCAPD2, NCAPG, NCAPG2, NCAPH, NCAPH2, NCBP1, NCBP2, NCEH1, NCOA6, NCOA7, NDC1, NDC80, NDRG3, NDUFA12, NDUFA8, NDUFAB1, NDUFAF4, NDUFAF5, NDUFB3, NDUFS1, NDUFS2, NDUFS3, NEDD1, NEIL3, NEK2, NEK4, NEK6, NELFB, NELFCD, NEMP1, NETO2, NEU3, NF1, NFKBIB, NFRKB, NFS1, NGDN, NHLRC2, NIF3L1, NIFK, NIPA1, NIPA2, NIPBL, NIPSNAP1, NIPSNAP2, NIT2, NKAPD1, NKRF, NLE1, NME6, NOA1, NOC2L, NOC3L, NOC4L, NOL10, NOL11, NOL6, NOL7, NOL8, NOLC1, NOM1, NONO, NOP10, NOP14, NOP2, NOP56, NOP58, NOP9, NOPCHAP1, NPC1, NPM3, NR2C2AP, NRARP, NRAS, NSD2, NSDHL, NSFL1C, NSMCE2, NSUN2, NSUN3, NSUN4, NT5DC2, NT5DC4, NTAQ1, NTMT1, NUBP2, NUDCD1, NUDCD2, NUDT1, NUDT15, NUDT16L1, NUDT21, NUF2, NUFIP1, NUFIP2, NUP107, NUP133, NUP153, NUP155, NUP160, NUP188, NUP205, NUP35, NUP37, NUP42, NUP43, NUP50, NUP54, NUP58, NUP62, NUP62CL, NUP85, NUP88, NUP93, NUP98, NUS1, NUSAP1, NUTF2, NXT1, NXT2, OARD1, ODC1, ODF2, ODR4, OGFR, OLA1, OPLAH, ORC1, ORC2, ORC4, ORC5, ORC6, ORMDL2, OSBPL3, OSER1, OSGEP, OSGIN2, OTUB1, OTUD4, OTUD6B, OTULIN, OTX1, OXA1L, OXNAD1, OXSM, OXSR1, P4HA1, PABIR2, PABPC1, PACC1, PAFAH1B2, PAICS, PAIP1, PAK1IP1, PAK4, PAK6, PALB2, PANK2, PAPOLA, PAQR4, PARD6B, PARG, PARK7, PARP1, PARP2, PARPBP, PARS2, PATJ, PATL1, PAXIP1, PCBD1, PCCB, PCGF1, PCID2, PCNA, PCSK9, PDAP1, PDCD10, PDCD2, PDCD2L, PDCD5, PDCL3, PDE12, PDHA1, PDHX, PDIA3, PDIA6, PDIK1L, PDP1, PDP2, PDRG1, PDS5A, PDSS1, PDZD8, PEMT, PERP, PEX1, PEX10, PEX13, PEX14, PFAS, PFDN2, PFDN6, PFKP, PGAM1, PGAM5, PGAP2, PGBD2, PGD, PGK1, PGM2, PGP, PGRMC1, PHAF1, PHB2, PHF14, PHF19, PHF5A, PHF8, PHRF1, PIERCE1, PIF1, PIGA, PIGL, PIGO, PIGT, PIGW, PIH1D1, PIK3CB, PIMREG, PITHD1, PITPNM1, PITRM1, PKM, PKMYT1, PKN2, PLAA, PLAGL2, PLEKHG4, PLK1, PLK4, PLOD3, PLP2, PM20D2, PMPCA, PMPCB, PNPT1, POC1B, POLA1, POLB, POLD1, POLD3, POLDIP2, POLE2, POLE3, POLG2, POLQ, POLR1A, POLR1C, POLR1D, POLR1F, POLR1H, POLR2B, POLR2C, POLR2D, POLR2F, POLR2G, POLR2H, POLR2J, POLR2K, POLR3D, POLR3F, POLR3G, POLR3H, POLR3K, POM121, POMGNT1, POMP, PON2, POP1, POP4, POP5, POP7, POU2F1, PPA1, PPAN, PPAT, PPFIA3, PPHLN1, PPIA, PPIB, PPID, PPIF, PPIL1, PPM1G, PPME1, PPP1CA, PPP1CC, PPP1R13L, PPP1R26, PPP1R35, PPP1R8, PPP2CA, PPP2R1B, PPP2R2A, PPP2R5D, PPP4R2, PPP4R3A, PPP5C, PPP6C, PQBP1, PRCC, PRDM10, PRDM4, PRDX1, PRDX3, PRELID3B, PREP, PRICKLE3, PRIM1, PRIM2, PRKAG1, PRKAR1B, PRKAR2A, PRKCI, PRKDC, PRMT1, PRMT5, PROSER1, PRPF19, PRPF4, PRPF6, PRPS1, PRPS2, PRPSAP1, PRPSAP2, PRR14L, PRR19, PRR7, PSAT1, PSEN1, PSMA1, PSMA2, PSMA4, PSMA5, PSMB1, PSMB2, PSMB3, PSMB4, PSMB5, PSMB6, PSMB7, PSMC3IP, PSMC6, PSMD1, PSMD10, PSMD11, PSMD12, PSMD13, PSMD14, PSMD2, PSMD3, PSMD4, PSMD5, PSMD6, PSMD8, PSME3, PSME4, PSMF1, PSMG1, PSMG2, PSMG3, PSPC1, PSPH, PSRC1, PSTK, PTBP1, PTBP3, PTCD1, PTCD3, PTDSS1, PTGES2, PTGES3, PTPN2, PTPN9, PTRH2, PTRHD1, PTS, PTTG1, PUF60, PUM3, PUS1, PUS10, PUS3, PUS7, PUS7L, PUSL1, PWP1, PYCR3, PYM1, QPCTL, QRSL1, QSER1, QSOX2, QTRT2, R3HDM1, RAB10, RAB20, RABEPK, RABGGTA, RABIF, RAC3, RACGAP1, RAD1, RAD18, RAD23B, RAD51, RAD51AP1, RAD51D, RAE1, RALGAPB, RALY, RAN, RANBP1, RANGAP1, RAP1GDS1, RAP2C, RAVER1, RBBP5, RBBP8, RBL1, RBM12, RBM15, RBM19, RBM28, RBM42, RBM45, RBMX, RCAN3, RCC1, RCC1L, RCC2, RCCD1, RCE1, RCL1, RCN2, RCOR1, RCOR2, RDM1, RECQL4, REEP4, REPS1, REXO4, REXO5, RFC2, RFC3, RFC4, RFC5, RFWD3, RFXANK, RHBDD3, RHEBL1, RIDA, RIOK1, RIOX2, RIPK2, RMDN3, RMI1, RMI2, RMND1, RMND5A, RNF114, RNF126, RNF149, RNF34, RNF40, RNF6, RNF8, RNFT2, RNPS1, ROMO1, RP2, RPA1, RPA2, RPA3, RPAP1, RPAP3, RPE, RPF1, RPF2, RPIA, RPL26L1, RPL8, RPLP0, RPN1, RPN2, RPP25, RPP25L, RPP38, RPP40, RPRD1B, RPS19, RPS2, RPS3, RPS5, RPSA, RPUSD1, RPUSD2, RPUSD4, RREB1, RRM1, RRM2, RRN3, RRP1, RRP12, RRP15, RRP1B, RRP36, RRP7A, RRP9, RSL1D1, RSRC1, RTCA, RTKN, RTN4IP1, RTN4R, RUNDC1, RUSC1, RUVBL1, RUVBL2, SAE1, SAMD1, SAP130, SAPCD2, SARS2, SART3, SASS6, SATB2, SBNO1, SCAMP3, SCARB1, SCD, SCFD1, SCML1, SCNM1, SCO1, SCRIB, SCYL2, SDE2, SDF2, SDHAF3, SDHB, SDHC, SEC11A, SEC22A, SEC23B, SEC23IP, SEC61A2, SEC61B, SEC61G, SEH1L, SELENOF, SELENOI, SELENOS, SEM1, SENP1, SENP2, SENP5, SERP1, SET, SF3B2, SF3B3, SF3B4, SF3B5, SF3B6, SFMBT1, SFPQ, SFR1, SFT2D1, SFT2D2, SFXN1, SFXN2, SFXN4, SGO1, SGO2, SGPL1, SGTA, SHCBP1, SHKBP1, SHMT1, SHMT2, SHQ1, SHTN1, SIAE, SIGMAR1, SIM2, SIRT5, SKA1, SKA2, SKA3, SKP2, SLBP, SLC11A2, SLC19A1, SLC1A5, SLC20A1, SLC25A1, SLC25A10, SLC25A11, SLC25A13, SLC25A15, SLC25A17, SLC25A19, SLC25A22, SLC25A24, SLC25A32, SLC25A33, SLC25A39, SLC25A40, SLC25A43, SLC25A44, SLC25A5, SLC27A2, SLC29A2, SLC2A1, SLC30A1, SLC30A5, SLC30A6, SLC33A1, SLC35A2, SLC35B1, SLC35B2, SLC35F2, SLC35F5, SLC37A3, SLC38A12, SLC38A9, SLC39A9, SLC3A2, SLC49A4, SLC4A11, SLC4A1AP, SLC52A2, SLC52A3, SLC5A6, SLC61A1, SLC71A2, SLC7A1, SLC7A5, SLC7A6OS, SLCO4A1, SLF1, SLIRP, SLX4IP, SLX9, SMARCB1, SMARCC1, SMARCD2, SMC1A, SMC2, SMC3, SMC4, SMC6, SMG5, SMG7, SMG8, SMG9, SMNDC1, SMPD4, SMS, SMU1, SMUG1, SMYD2, SMYD5, SND1, SNORC, SNRNP25, SNRNP40, SNRNP48, SNRPA, SNRPA1, SNRPB, SNRPB2, SNRPC, SNRPD1, SNRPD2, SNRPE, SNU13, SNW1, SNX12, SNX4, SNX5, SNX8, SOCS7, SOD1, SORD, SP6, SPAST, SPATA2, SPATA33, SPATS2, SPC24, SPC25, SPCS1, SPCS2, SPDL1, SPG21, SPINDOC, SPINT2, SPRING1, SPRTN, SPRYD4, SPTY2D1, SQLE, SRD5A1, SRM, SRP54, SRP72, SRPK1, SRRT, SRSF10, SRSF2, SRSF3, SRSF7, SS18L1, SSBP1, SSNA1, SSR1, SSR3, SSRP1, SSU72, SSX2IP, ST7, STAM, STAMBP, STARD7, STAU1, STIL, STIP1, STK26, STK32C, STK35, STMN1, STOML2, STRAP, STRBP, STRN4, STT3A, STT3B, STX6, SUCLG1, SUDS3, SUGT1, SUMO3, SUPT16H, SUPV3L1, SURF4, SURF6, SUSD1, SUZ12, SYNGR2, TACC3, TACO1, TADA1, TADA2A, TAF12, TAF1A, TAF1B, TAF2, TAF4, TAF5, TAF5L, TAF9, TALDO1, TAMM41, TARBP2, TASP1, TATDN1, TAX1BP1, TBC1D31, TBC1D7, TBCCD1, TBL1XR1, TBL2, TBL3, TBP, TBPL1, TCAIM, TCERG1, TCF3, TCOF1, TCP1, TDP1, TDRKH, TEAD4, TECR, TEDC1, TEDC2, TEFM, TESMIN, TEX10, TEX261, TFAM, TFAP4, TFB1M, TFB2M, TFCP2, TFDP1, TFG, TGDS, TGIF1, TGS1, THAP12, THEM6, THOC6, THOP1, THUMPD2, THUMPD3, TIAL1, TIGAR, TIGD2, TIGD5, TIMCC, TIMELESS, TIMM10, TIMM17A, TIMM17B, TIMM23, TIMM29, TIMM44, TIMM50, TIMM8A, TIMM8B, TIPIN, TK1, TKT, TLCD1, TLCD3A, TLK2, TLNRD1, TM9SF4, TMA16, TMC6, TMCO1, TMED2, TMED4, TMED5, TMED9, TMEM106C, TMEM11, TMEM123, TMEM126A, TMEM138, TMEM147, TMEM14A, TMEM160, TMEM161A, TMEM165, TMEM167A, TMEM170A, TMEM177, TMEM182, TMEM183A, TMEM185B, TMEM186, TMEM201, TMEM203, TMEM208, TMEM209, TMEM216, TMEM223, TMEM248, TMEM258, TMEM260, TMEM38B, TMEM39A, TMEM41A, TMEM52, TMEM68, TMEM69, TMEM70, TMEM79, TMEM97, TMF1, TMOD3, TMPO, TMTC4, TMX1, TNFRSF10A, TNFRSF10B, TOMM22, TOMM34, TOMM40, TONSL, TOP1MT, TOP2A, TOPBP1, TOR1A, TOR1AIP2, TOR1B, TOR2A, TOR3A, TP53RK, TPGS2, TPI1, TPM3, TPP2, TPR, TPRKB, TPX2, TRA2B, TRAF2, TRAF7, TRAIP, TRAP1, TRAPPC4, TRIB3, TRIM10, TRIM11, TRIM24, TRIM26, TRIM27, TRIM28, TRIP13, TRIP4, TRIT1, TRMT10C, TRMT11, TRMT112, TRMT6, TRMU, TROAP, TRPC4AP, TRPM2, TRUB1, TRUB2, TSEN34, TSEN54, TSFM, TSG101, TSGA10, TSLIG1, TSLIG2, TSN, TSPAN6, TSR1, TTC12, TTC19, TTC27, TTC5, TTC9C, TTF2, TTI1, TTK, TTLL4, TTLL5, TTPAL, TTYH3, TUBB, TUBB3, TUBB4B, TUBG1, TUBGCP3, TUBGCP4, TUFM, TUFT1, TUSC2, TVP23B, TWF1, TWNK, TXN, TXNDC12, TXNL4A, TXNL4B, TXNRD1, TYW1, TYW5, UBA2, UBA6, UBAC1, UBAC2, UBAP2L, UBE2A, UBE2C, UBE2I, UBE2J2, UBE2K, UBE2N, UBE2Q1, UBE2T, UBE2V2, UBE2Z, UBE3C, UBE3D, UBFD1, UBIAD1, UBQLN1, UBXN4, UCHL5, UCK2, UCKL1, UFD1, UGT8, UHMK1, UHRF1, UMPS, UNG, UPF3B, UQCC1, UQCC2, UQCC4, UQCRFS1, URB2, URI1, USP1, USP10, USP14, USP28, USP37, USP39, USP42, USP48, USP6NL, UTP11, UTP15, UTP18, UTP20, UTP23, UTP25, UTP4, UTP6, VAC14, VAMP7, VANGL1, VAV2, VBP1, VCP, VIRMA, VKORC1L1, VMA21, VPS25, VPS29, VPS33A, VPS35, VPS54, VPS72, VRK1, VRK2, VTA1, WASHC5, WBP11, WDCP, WDHD1, WDR12, WDR18, WDR33, WDR4, WDR46, WDR5, WDR53, WDR62, WDR75, WDR77, WRAP53, WRAP73, WRN, WRNIP1, XPO4, XPO6, XPO7, XPOT, XPR1, XRCC4, XRCC5, XRCC6, XRN2, YAE1, YARS2, YDJC, YEATS2, YEATS4, YES1, YKT6, YME1L1, YOD1, YTHDF1, YTHDF2, YWHAB, YWHAE, YWHAZ, YY1, ZBED4, ZBTB25, ZBTB33, ZBTB41, ZBTB5, ZBTB9, ZC3H18, ZC3H8, ZCCHC3, ZCCHC8, ZDHHC12, ZDHHC20, ZDHHC23, ZFAND1, ZFP64, ZFP69B, ZGRF1, ZMPSTE24, ZMYM1, ZMYND19, ZNF121, ZNF124, ZNF146, ZNF184, ZNF195, ZNF200, ZNF202, ZNF207, ZNF217, ZNF232, ZNF239, ZNF273, ZNF280C, ZNF318, ZNF326, ZNF367, ZNF443, ZNF473, ZNF485, ZNF623, ZNF670, ZNF678, ZNF680, ZNF696, ZNF7, ZNF707, ZNF77, ZNF823, ZNF92, ZNG1E, ZNHIT2, ZNHIT3, ZNRD2, ZPR1, ZSCAN29, ZSCAN5A, ZUP1, ZW10, ZWILCH, ZWINT
Column: Table1.XLSX-Table_S3-Unnamed_2
Caption: Click here for additional data file

Genes (591): AACS, ABO, ACAA1, ACADS, ACOT11, ACOX3, ACSL5, ACSS1, ACSS2, ACVR1B, ACY1, ACY3, ADAMTSL5, ADCK5, ADIPOR2, ADM2, AGPAT2, AKR1C4, ALAS1, ALDH3B1, ALG1, ALS2CL, AMN, ANKRD9, ANO9, ANXA11, ANXA2, AOC1, AP1B1, AP1G2, AP1M2, APPL2, ARFIP2, ARHGAP26, ARHGAP27, ARHGAP32, ARHGEF16, ARHGEF38, ARHGEF5, ARL6IP1, ARMC7, ARPC1A, ASB13, ASCC2, ATG4D, ATP5IF1, ATP7B, AZGP1, B3GNT3, BAIAP2L1, BARX2, BCL2L14, BCO1, BDH1, BPNT1, BRI3BP, C10orf95, C11orf24, C11orf52, C1QTNF12, C2CD2L, C4BPB, C6orf136, C8G, CA13, CALR, CAMSAP3, CANT1, CAPG, CAPN1, CARD10, CARMIL1, CASP10, CASP3, CASP6, CCDC120, CCHCR1, CCNO, CD55, CD82, CDC42BPG, CDC42EP1, CDCP1, CDH1, CDHR5, CDK18, CDR2L, CEACAM7, CEBPA, CEMIP2, CERS6, CES3, CFB, CFTR, CGN, CHAC1, CHCHD10, CHKA, CHMP4C, CIB1, CIMAP2, CKMT1B, CLCN2, CLDN4, CLN3, CMTM4, CNDP2, CNKSR1, CNNM4, COA3, COBL, COG2, COL17A1, COL9A2, COMTD1, COPG1, CORO2A, COX4I1, COXFA4L3, CPT1A, CPTP, CRACR2B, CRELD2, CRYBG2, CRYM, CTNNBIP1, CTTN, CXADR, CXCL16, CYB561, CYP2J2, CYP4F11, DAP, DAPK2, DCAF11, DCXR, DDAH1, DDC, DDR1, DECR2, DEGS2, DGKQ, DHCR24, DHDDS, DHRS1, DIAPH1, DLG3, DMBT1, DNAJC22, DNM2, DNMBP, DOK4, DOLPP1, DQX1, DSC2, DSP, DYRK2, EFHD2, EFNB1, ELF3, ELF4, ELMO3, ENTPD2, ENTPD6, EPB41L1, EPB41L4B, EPCAM, EPHA10, EPHA2, EPN1, EPS8L3, ERBB2, ERBB3, ERLIN2, ERO1A, ESPN, ESRRA, ETHE1, EVPL, EXPH5, EZR, F11R, FAAH, FAAH2, FAHD1, FAM221A, FARP2, FBXO34, FDFT1, FGFBP1, FGFR3, FHDC1, FHIP1B, FLNB, FNBP1L, FOXA2, FOXH1, FOXP4, FRAT2, FUT3, FUT6, FZD5, GAL3ST1, GALK2, GALM, GBA2, GCNT3, GDA, GFUS, GGT1, GGT6, GJB1, GLB1L2, GLCE, GMPPB, GOLT1A, GPBP1L1, GPR35, GPR39, GPRC5A, GPRIN2, GRAMD4, GRTP1, GSDMB, GSDMD, GSR, GSTZ1, GUCD1, HACD2, HACL2, HECTD3, HES1, HHLA2, HIP1R, HKDC1, HMOX2, HNF1A, HNF1B, HNF4A, HOOK1, HPS1, HR, HSD11B2, HTR1D, ICA1, ID1, IDH1, IFT172, IGSF9, IHH, IL17RE, IL22RA1, IL36R, INF2, INO80C, INPP1, INPP5J, IQCE, IRF6, ITGA2, ITGA3, ITPKA, ITPR3, JUP, KBTBD11, KCNK10, KCNK6, KCNQ1, KCTD14, KDELR1, KDF1, KIAA0319L, KIF12, KISS1, KLC4, KLF5, KMT5C, KRT19, KRT7, KRT8, LAD1, LAMB3, LAMC2, LASP1, LCN2, LCOR, LDLRAP1, LEAP2, LETM1, LFNG, LGALS4, LLGL2, LMAN2, LMNTD2, LMO7, LNX2, LONRF3, LPAR2, LPIN3, LRBA, LRG1, LRRC1, LRRC28, LRRC59, LRRC8E, LTK, LZTS3, MACC1, MACO1, MAEA, MAP2K3, MAP3K13, MAP7, MAPK3, MARVELD3, MCRIP2, MED18, MFSD2A, MFSD6L, MGAT3, MGAT4B, MGAT5, MICALL2, MICU1, MINK1, MISP, MLEC, MMP15, MOK, MON1A, MPDU1, MPST, MTMR11, MUC13, MUC4, MVP, MYEOV, MYH14, MYO10, MYO1D, MYO6, MYORG, NADSYN1, NAGPA, NDFIP2, NECTIN4, NEDD4L, NGEF, NHERF1, NIPAL1, NOL4L, NOXA1, NPAS2, NR2F6, NT5C3A, OCLN, ONECUT2, OSBPL2, OTUB2, PAK1, PANK1, PANK3, PCDH1, PCK2, PCYT2, PDX1, PDZK1IP1, PEX16, PEX7, PFKFB2, PFKL, PGAP3, PHETA1, PHLPP1, PI3, PICK1, PIGG, PIP4K2C, PKP2, PKP3, PLA2G4F, PLBD1, PLCB3, PLCD3, PLCXD1, PLEK2, PLEKHB2, PLEKHG6, PLEKHJ1, PLPP2, PMM2, POF1B, PPARA, PPIP5K1, PPL, PPP1R11, PPP1R16A, PPP1R1B, PRDX5, PRELID2, PRKCD, PRKCZ, PRR15, PRRG2, PRRG4, PRSS16, PRSS2, PRSS22, PSD4, PTK6, PTPN18, PTPN3, PTPRF, PUDP, PWWP2B, PXMP2, PYCR1, RAB11A, RAB11FIP4, RAB17, RAB25, RAB40C, RALA, RAP1GAP2, RAPGEFL1, RASEF, RASSF7, RAVER2, RBKS, RDH13, REEP6, RER1, RIN1, RIPK3, RIPK4, RND1, RNF183, RNF39, RNPEPL1, RPH3AL, RPS6KA1, RRBP1, RSPH1, RTCB, S100A10, S100A14, S100A16, SACK1B, SACK1F, SACK1H, SAMD12, SCAMP2, SDC1, SDC4, SDCBP2, SDF2L1, SDR42E1, SDSL, SEC61A1, SEMA4B, SEMA4G, SEPHS2, SERINC2, SERPINB5, SEZ6L2, SFN, SFXN5, SGK2, SH2D3A, SH3YL1, SHROOM1, SIPA1L3, SLC12A7, SLC16A5, SLC17A5, SLC17A9, SLC22A5, SLC27A4, SLC33A2, SLC35C1, SLC35D2, SLC37A4, SLC39A4, SLC39A7, SLC45A4, SLC50A1, SLC5A1, SLC67A1, SLC67A2, SLC6A20, SLPI, SMAGP, SMPD2, SMURF1, SOWAHA, SPAG1, SPHK2, SPINT1, SPIRE2, SPPL2B, SPR, SPRED2, SRC, SREBF2, SRPRB, ST14, STAP2, STARD4, STARD5, STEAP3, STK16, STK24, STX3, STXBP2, SYT8, TBC1D22A, TCF7L2, TCTA, TGFA, THAP4, TICAM1, TJP2, TM4SF5, TMBIM1, TMBIM6, TMC7, TMCO4, TMED3, TMEM164, TMEM184A, TMEM214, TMEM41B, TMEM45B, TMEM53, TMEM54, TMEM63A, TMEM63B, TMEM87B, TMPRSS4, TMT1B, TNFRSF21, TNIK, TNNI1, TOB1, TOR4A, TOX3, TPD52, TPMT, TPRN, TRAF3IP2, TRAF4, TRIM14, TRIM15, TRIM40, TSKU, TSPAN15, TSPAN17, TSPO, TTC13, TTC22, TTC38, TTLL12, TXN2, TXNDC17, UGGT1, USH1C, USP54, VAMP8, VASP, VDAC1, VDR, VIL1, VIPR1, VPS37B, VRK3, VSIG10, WDR55, WWC1, WWP2, ZBTB7B, ZC2HC1C, ZC3H12A, ZDHHC13, ZDHHC16, ZDHHC5, ZDHHC6, ZDHHC9, ZFAND2A, ZFAND2B, ZFPM1, ZFYVE27
Column: Table1.XLSX-Table_S3-Unnamed_3
Caption: Click here for additional data file

Paper: PMC8784737 (part 2 of 2)
